Paper: PMC6162091
Gene lists read by software from the paper's tables and supplementary files (Rummagene). Names were converted to human gene symbols, whatever the organism studied; row order is not kept.

Column: elife-36234.nxml--Unnamed_0
Caption: CB1CB2DAGLalphaDAGL-betaMAGLFAAHNAPE-PLDTRPV1mGluR5mGluR1CRIP1aABHD6KCC2GAPDH
Genes (10): CNR1, FAAH, CNR2, DAGLB, NAPEPLD, ABHD6, TRPV1, GAPDH, SLC12A5, MGLL
